Gene lists read by software from the paper's tables and supplementary files (Rummagene). Names were converted to human gene symbols, whatever the organism studied; row order is not kept.

Genes (8): ALDH2 BACH2 CYP1A1 ENO1 FUT2 IL4 ORMDL3 SLC39A8
Column: main.nxml-Table_1-eQTL_gene_marker

Genes (11): ABO CDKN2A CHRNA5 CYP1A1 EEF1A2 FURIN IL4 MC1R RELA SMG6 TP53
Column: main.nxml-Table_2-eQTL_gene_marker

Genes (2293): A4GNT AACS AAGAB AAK1 ABCA1 ABCA7 ABCB8 ABCB9 ABCC2 ABCC8 ABCG5 ABCG8 ABHD18 ABHD8 ABI3 ABO ABRAXAS1 ACADM ACADS ACADVL ACAN ACAP1 ACBD4 ACE ACHE ACP2 ACP5 ACSM1 ACSM3 ACTC1 ACTN3 ACTR1A ACTR5 ACTRT3 ACVR2A ACVRL1 ACYP1 ADAM15 ADAM17 ADAM19 ADAM21 ADAM22 ADAMTS4 ADAMTS7 ADAMTS8 ADAMTS9 ADAMTSL3 ADCY3 ADCY7 ADCY9 ADGRV1 ADIPOR2 ADK ADM ADO ADORA2B ADRB1 AFF3 AGAP4 AGMO AGT AHI1 AHR AIRE AKAP13 AKIP1 AKR1A1 AKR1B1 AKR1B15 AKT1 ALB ALDH1A2 ALDH2 ALDH5A1 ALDH9A1 ALG10B ALG11 AMACR AMDHD1 AMER2 AMFR AMPD3 AMZ1 ANAPC1 ANAPC4 ANK1 ANK3 ANKDD1B ANKH ANKK1 ANKLE2 ANKRD13B ANO7 ANP32B ANPEP ANXA11 ANXA3 AOPEP AP3B1 AP3D1 AP3M1 AP3S2 AP4E1 AP5B1 APC APEH APOBEC3B APOBEC3F APOC1 APOE APOLD1 APP AQP5 ARAP1 ARFRP1 ARHGAP1 ARHGAP18 ARHGAP20 ARHGAP27 ARHGAP42 ARHGAP45 ARHGEF10 ARHGEF11 ARHGEF18 ARHGEF28 ARHGEF37 ARHGEF5 ARID5B ARL17A ARL3 ARL6IP4 ARMC8 ARMH3 ARMS2 ARNT ARNT2 ARPC2 ARPIN ARPP21 ARRDC1 ARSB ARTN AS3MT ASAH1 ASCC2 ASPH ASTN2 ATAD3A ATAD5 ATF4 ATF7IP ATG10 ATG5 ATG7 ATIC ATM ATMIN ATP10D ATP13A1 ATP1B2 ATP23 ATP2A2 ATP2A3 ATP5F1C ATP5MC1 ATP6V0A4 ATP6V0D1 ATP8B3 ATP8B4 ATP9B ATXN10 AXIN1 AXL B3GAT1 B3GLCT B3GNT2 B4GALNT3 BACH2 BAD BAG5 BAIAP2L1 BAIAP2L2 BANF1 BARD1 BAZ2A BBC3 BCAR1 BCKDK BCL10 BCL2L11 BCL3 BDH2 BECN1 BEND4 BHLHE41 BIN1 BLK BLMH BLOC1S2 BLTP1 BLTP3A BLVRA BMAL1 BMP4 BMP6 BMPR1B BNC2 BOK BORCS5 BORCS7 BPGM BRD7 BRMS1 BTBD2 BTD BZW1 C10orf67 C11orf71 C14orf39 C1GALT1 C1orf115 C3orf49 C5orf63 C6 C6orf58 C9orf72 C9orf78 CA8 CA9 CAB39 CABLES2 CACNA1C CACNA1S CAD CALCRL CALM1 CALM3 CALU CAMK1D CAMK2A CAMK2G CAMKK2 CAMLG CAMSAP2 CAMTA1 CAND1 CAPN10 CARD11 CARD9 CARS2 CASP10 CASP3 CASP8 CATSPERG CAV1 CAV2 CBLN1 CBLN3 CBS CBX1 CBX8 CCDC116 CCDC146 CCDC158 CCDC163 CCDC170 CCDC24 CCDC66 CCDC82 CCDC88B CCDC88C CCL20 CCL26 CCM2 CCN3 CCNA1 CCNA2 CCND2 CCNE2 CCNYL1 CCR2 CCR3 CCR5 CCR6 CCR7 CD226 CD24 CD244 CD247 CD2AP CD320 CD37 CD38 CD40 CD46 CD53 CD55 CD58 CD6 CD63 CD68 CD86 CDC123 CDC16 CDC25A CDC37 CDC42SE2 CDC50A CDCA7 CDCA7L CDH1 CDH13 CDH3 CDH9 CDK10 CDK11B CDK2AP1 CDK5RAP3 CDK6 CDKAL1 CDKN2A CDKN2B CDO1 CEACAM19 CEACAM21 CEBPZ CEBPZOS CENPM CENPO CENPW CEP120 CEP170 CEP19 CEP192 CEP43 CEP57 CEP68 CEP85L CEPT1 CERS6 CES2 CETP CFAP119 CFAP299 CFAP44 CFAP58 CFD CFI CFL1 CFL2 CFLAR CHAF1B CHEK2 CHI3L1 CHL1 CHMP1A CHMP2B CHMP3 CHMP4B CHMP4C CHP1 CHRAC1 CHRNA3 CHRNA5 CHRNB1 CHRNB2 CHRNB4 CHST9 CHSY3 CIITA CISD2 CITED4 CKB CLDN10 CLDN11 CLDN18 CLDN23 CLDN7 CLEC14A CLEC16A CLEC18A CLK4 CLN3 CLNK CLOCK CLPTM1L CLRN3 CMIP CMSS1 CNOT7 CNTF CNTLN CNTN1 CNTN4 CNTN5 COA8 COG5 COG6 COL27A1 COL8A2 COLEC11 COLGALT2 COMMD7 COMMD9 COMT COPE COPG2 COPZ2 COQ8A CORO6 COX16 COX17 CPD CPEB4 CPNE1 CPNE4 CPNE5 CPT1B CR1 CRADD CREB5 CREM CRHR1 CRIM1 CRISPLD1 CRK CRMP1 CRNN CROCC CRP CRTAP CRYAB CRYGN CSDC2 CSE1L CSF2RB CSK CSNK1E CSNK2A2 CSPG5 CSRP1 CTBP1 CTBP2 CTLA4 CTNNB1 CTPS1 CTSB CTSC CTSH CTSK CTSW CTSZ CUL2 CUL4A CWF19L1 CWF19L2 CX3CR1 CXCL5 CXCL9 CXCR2 CYB5R3 CYBRD1 CYFIP2 CYLD CYP19A1 CYP1A1 CYP1B1 CYP24A1 CYP27B1 CYP2C8 CYP2D6 CYP3A5 CYTH1 D2HGDH DAG1 DAP DAP3 DAPL1 DBNDD1 DCAF16 DCAF4 DCAKD DCBLD2 DCC DCLK2 DCLRE1B DCST2 DDA1 DDX11 DDX18 DDX55 DDX6 DDX60L DEF6 DEFB1 DEMA1 DENND1B DENND2D DET1 DEXI DGKD DGKE DHCR7 DHODH DHX58 DIABLO DIAPH3 DIP2B DIPK1A DIS3L DISP3 DKKL1 DLD DLG4 DLGAP1 DLX1 DMPK DMRTA1 DMWD DNAH10 DNAJB12 DNAJC11 DNAJC24 DNER DNM3 DNMT3B DOHH DOK6 DPEP1 DPH1 DPP4 DPP6 DPP9 DPYD DRAM2 DRC3 DRC4 DRD2 DRD4 DSP DTNBP1 DUSP16 DUSP4 DUSP8 DYDC2 DYNC2LI1 DYNLRB2 DYNLT1 DYNLT5 E2F1 EBF1 ECHDC1 ECM1 EDN2 EDNRB EEF1A2 EEF1AKMT2 EEF1AKMT3 EEF1D EEFSEC EFCAB13 EFEMP1 EFEMP2 EFHD1 EFNA1 EFNB3 EIF2A EIF2AK4 EIF2B2 EIF3B EIF3C EIF4E2 EIF6 ELAC1 ELAVL2 ELL ELMO1 ELP3 EMCN EML4 EML6 EMP2 ENDOG ENO1 ENTREP3 EOMES EP300 EPB41L4A EPB41L5 EPHA3 EPHB4 EPHX2 EPM2A EPO EPS15L1 ERAP1 ERAP2 ERBB2 ERBB3 ERBB4 ERCC1 ERCC2 ERCC6 ERGIC2 ERI1 ERICH1 ERMP1 ESR2 ETFA ETS2 ETV5 ETV7 EVI2A EVI5 EVI5L EXOC2 EXOSC6 EXTL2 EYA3 EYA4 F10 F11 F11R F2RL1 FAAH FADS1 FADS2 FADS3 FAIM FAIM2 FAM114A1 FAM135B FAM13A FAM13B FAM167A FAM177A1 FAM177B FAM47E FAM53A FAM53B FAM86B1 FAM86B2 FANCA FANCC FANCL FARSA FAS FASLG FBN2 FBXO21 FBXO31 FBXO32 FBXW7 FCER1G FCGR2A FCGR2B FCGR3B FCHO2 FCRL3 FDFT1 FDPS FDXACB1 FEM1A FEN1 FERMT1 FERMT2 FERMT3 FES FGD5 FGF2 FGF5 FGFR2 FGFR3 FGFR4 FGG FIBP FIGNL1 FILIP1L FKBP10 FLACC1 FLNB FLNC FLT4 FLVCR1 FLVCR2 FN1 FNBP1 FOS FOSL1 FOXD1 FOXE1 FOXF2 FOXN4 FOXO1 FOXP4 FPR1 FREM1 FRK FRMD4A FRS2 FSHR FSTL4 FSTL5 FTCDNL1 FTO FTSJ3 FUBP1 FURIN FUT1 FUT2 FUT6 GAB1 GABRA6 GAL3ST2 GALC GALK1 GALNT1 GALNT10 GALNT12 GALNT8 GALT GAPVD1 GART GAS1 GAS7 GATA3 GATAD1 GATAD2A GATC GBA1 GBP3 GCK GCKR GCLC GCN1 GCNT3 GDF11 GDF5 GEMIN4 GET4 GFER GFI1 GFM1 GFPT1 GFRA1 GFRA2 GGCX GID8 GIGYF2 GIPR GIT1 GJD2 GLB1 GLDC GLDN GLI3 GLIS3 GLRX GLS GLT8D1 GLTP GLYR1 GMEB2 GMPPB GNA12 GNAS GNB4 GNG2 GNGT2 GNL2 GNL3 GOLGA6L9 GOLGB1 GOSR1 GPBAR1 GPM6A GPN3 GPNMB GPR108 GPR158 GPR179 GPR18 GPR183 GPR35 GPR65 GPR68 GPR84 GPSM1 GPX4 GRB10 GREM1 GRIA2 GRM2 GRM8 GSAP GSDMA GSDMB GSDMC GSN GSTM1 GSTM3 GTF2I GTF3C4 GUCY1A1 GVQW3 GYPA H1-0 H3-3B H4C14 H4C15 H6PD HACD3 HACE1 HACL2 HADH HAPLN3 HAS1 HAS2 HAUS6 HAUS8 HBS1L HCLS1 HDAC7 HECTD4 HERC1 HERC2 HERPUD1 HES5 HEXIM1 HHEX HHIP HIBADH HINT1 HLF HLTF HMG20A HNF1A HNF4G HNRNPF HORMAD1 HOXA1 HOXA5 HOXA9 HOXB2 HOXB4 HOXB7 HOXB9 HOXC4 HOXC8 HOXD3 HP HPR HPSE2 HRAS HS3ST1 HS6ST3 HSD17B1 HSD17B12 HSD17B4 HSD3B7 HSPA12A HSPA2 HSPA4 HSPD1 HSPG2 HTRA1 IBTK ICAM3 ICAM5 ICMT ICOSLG IDH2 IDH3A IDUA IFI27 IFITM3 IFNAR1 IFNAR2 IFNGR2 IFT38 IFT54 IFT88 IGF2BP2 IGF2R IGFBP3 IGHMBP2 IGSF9B IKZF1 IKZF3 IL12A IL12RB1 IL13 IL18R1 IL18RAP IL19 IL1A IL1B IL1R1 IL1R2 IL20RB IL23R IL27 IL2RA IL2RB IL33R IL4 IL4R IL6 IL6R IL6ST IL7 IL7R ILRUN IMMT IMPA1 IMPG1 INAVA INCENP INHBA INHBB INIP INKA1 INO80E INPP4B INPP5D INSL6 INTS11 IQCB1 IQCK IQGAP1 IREB2 IRF1 IRF4 IRF5 IRF6 IRF8 IRGM IRS1 IRX3 IRX4 IRX6 ISL2 ISOC1 ITGA1 ITGA4 ITGAV ITGAX ITGB3 ITGB5 ITIH1 ITIH4 ITLN1 ITPA ITPR2 IZUMO1 JAG1 JAK2 JAKMIP2 JARID2 JAZF1 JCAD JPH2 JUN JUND KALRN KANK2 KANSL1 KAT2B KAT5 KAT8 KATNIP KCND2 KCNH2 KCNH6 KCNJ11 KCNJ2 KCNK1 KCNK17 KCNK3 KCNK5 KCNN4 KCNT2 KCTD1 KCTD10 KCTD15 KDM3B KDM4B KDM6B KDM7A KDSR KEAP1 KIF1B KIF20A KIFAP3 KIR3DL1 KIZ KLF11 KLF14 KLF5 KLF7 KLHDC10 KLHDC7A KLHL14 KLHL3 KLHL42 KLHL7 KLK1 KLKB1 KMT5A KNOP1 KNSTRN KPNA2 KRAS KRI1 KRT24 KRT3 KRT5 KRT6A KRT86 KRTAP5-10 KRTAP5-7 KRTAP5-9 KSR1 KYNU L3MBTL2 L3MBTL3 LACC1 LAMA5 LAMB1 LATS1 LAYN LBH LCE3C LCLAT1 LDAH LDB2 LEKR1 LEPR LGALS2 LGALS9 LGALSL LGR6 LIF LIFR LIG3 LIMA1 LIME1 LIMK2 LINGO4 LIPA LITAF LMAN2 LMO7 LMOD1 LNPEP LNX1 LOC400499 LPIN1 LPL LPP LRBA LRCH1 LRFN5 LRIG1 LRP1 LRP1B LRP8 LRRC25 LRRC27 LRRC34 LRRC37A LRRC37A2 LRRC43 LRRC8E LRRFIP2 LRRIQ4 LRRK2 LRRN1 LSM14A LSM8 LSP1 LTBP1 LTBP3 LTBR LTF LURAP1 LYPD5 LYRM7 LYZ MACF1 MAD1L1 MADD MAFB MAGI3 MAIP1 MAN1A2 MAN2A2 MANBA MANEA MAP1LC3A MAP2K5 MAP3K11 MAP3K14 MAP3K2 MAP3K20 MAP3K4 MAP3K8 MAP7D1 MAPK1 MAPK12 MAPK3 MAPK8IP1 MAPRE1 MAPRE3 MAPT MARCHF2 MARCHF9 MARCO MARK3 MARS2 MASP1 MAST2 MAST3 MASTL MAT1A MAT2A MAU2 MBOAT1 MBP MC1R MC4R MCAT MCHR1 MCM6 MDH1 MDK MDM4 ME2 MED1 MED17 MED19 MED24 MED4 MED8 MEF2C MEGF9 MEPCE MERTK METRNL METTL15 METTL21A METTL6 MEX3C MFHAS1 MFN2 MIA3 MIB1 MIER3 MIIP MKRN2 MLEC MLLT10 MLST8 MMAB MMADHC MMEL1 MMP1 MMP12 MMP15 MMP16 MMP3 MMP7 MMP9 MNAT1 MNT MOB2 MOB3B MPDU1 MPHOSPH6 MPHOSPH9 MPL MPO MPV17L2 MRAP MRAS MRC2 MRE11 MRI1 MRM3 MROH2A MRPL10 MRPL14 MRPL19 MRPL20 MRPL23 MRPL34 MRPL4 MRPL44 MRPL52 MRPS18C MRPS21 MRPS27 MRPS30 MRPS34 MRPS6 MRTFA MS4A3 MS4A4E MS4A6E MSL1 MSRA MST1 MST1R MSTO1 MTCL1 MTG2 MTHFR MTMR3 MTPAP MTRFR MTSS1 MTX1 MUC1 MUC16 MUC4 MUL1 MXD3 MXI1 MYC MYCBP2 MYD88 MYEOV MYLIP MYO15A MYO1C MYO5B MYO6 MYO9B MYOZ1 MYT1 N4BP2L2 N4BP3 NAA60 NACA NADSYN1 NAE1 NAGLU NAP1L4 NARS1 NASP NBEAL1 NBEAL2 NBN NBPF26 NCF1 NCKAP5L NCKIPSD NCOA2 NCOR1 NCR3LG1 NDFIP1 NDUFA12 NDUFA13 NDUFAF1 NDUFAF6 NDUFS3 NECAB3 NEFH NEGR1 NEIL2 NEK10 NEK4 NEK6 NELFB NEURL1 NEURL2 NF1 NFATC1 NFATC2 NFATC3 NFE2L1 NFE2L3 NFIL3 NFKB1 NFYA NGLY1 NHLH2 NIPAL4 NIPSNAP1 NIPSNAP3A NIT1 NKX2-3 NKX2-5 NKX2-8 NKX3-1 NLRP3 NMB NME8 NME9 NMT1 NMUR2 NOC3L NOD2 NOG NOS2 NOS3 NOTCH2 NPAP1 NPAT NPC1 NPEPPS NPIPB6 NPLOC4 NPNT NPPA NPR3 NPTX2 NQO1 NR1H3 NRBF2 NRBP1 NRGN NRIP1 NRROS NSD3 NSF NSG2 NSL1 NSUN2 NT5C2 NT5C3A NT5DC2 NT5E NTN4 NTN5 NTSR1 NUCKS1 NUDT13 NUDT17 NUDT5 NUP42 NUSAP1 NXPE1 OAS1 OAS2 OAS3 OBSCN OLA1 OLFM4 OPRL1 ORMDL3 OS9 OSBPL2 OSER1 OSM OSMR OTUD3 OVOL1 OXCT1 P3H1 P4HA2 PABPC4 PADI4 PADI6 PAFAH1B1 PAK1 PAK4 PALM PALS2 PAM PANX1 PAPPA2 PAQR5 PARK7 PARP14 PARP4 PARP8 PASK PAX9 PBRM1 PCCA PCCB PCGF3 PCM1 PCMT1 PCNX1 PCP4L1 PDCD1 PDCD10 PDCD1LG2 PDCD4 PDE11A PDE1A PDE1C PDE4A PDE5A PDE8B PDGFA PDGFB PDHB PDIA2 PDK1 PDLIM4 PDLIM5 PDLIM7 PDXK PEAK1 PEG10 PENK PEPD PEX1 PEX13 PEX14 PEX5 PF4V1 PFKM PGAP3 PGAP6 PGD PGF PGLYRP4 PGPEP1 PHACTR1 PHACTR3 PHF10 PHGDH PHKG2 PHLDB1 PHLDB2 PICK1 PIDD1 PIEZO1 PIGN PIGO PIGX PIK3R3 PILRB PIM3 PINX1 PIP4K2B PIP5K1B PITX1 PITX3 PKIA PKLR PLA2G5 PLA2G6 PLA2R1 PLAU PLCB1 PLCD3 PLCH2 PLCL1 PLCL2 PLEC PLEK PLEKHA5 PLEKHG1 PLEKHG5 PLEKHH2 PLGRKT PLIN3 PLPP3 PLTP PLXDC2 PM20D1 PNKD PNKP PNO1 PNPLA3 PNPO PNPT1 POC1A POC1B-GALNT4 POC5 POFUT4 POLD3 POLDIP2 POLE POLI POLK POLR1E POLR2E POLR2F POLR2J POLR2L POLR3H POM121C POMC POPDC1 POU2AF1 POU2AF3 POU2F1 POU2F2 PPA2 PPARD PPARG PPFIA1 PPFIA4 PPFIBP2 PPHLN1 PPIAL4A PPID PPIF PPIH PPL PPM1G PPM1M PPP1CB PPP1R14A PPP1R14B PPP1R1B PPP1R1C PPP1R3B PPP2CB PPP2R3C PPP3R1 PPP5C PPP6R3 PRAG1 PRC1 PRDM1 PRDX1 PRDX2 PRDX5 PREX1 PRG4 PRKAG1 PRKAG2 PRKAR1A PRKCB PRKCD PRKCQ PRKD1 PRKD3 PRKRA PRMT2IP PROC PROCR PRORP PROZ PRPF19 PRPF6 PRPH2 PRR23C PRR5L PRRX1 PRSS3 PRSS36 PRXL2A PSAP PSEN1 PSEN2 PSMA4 PSMA6 PSMB7 PSMD13 PSMD3 PSMD5 PSMD6 PSME4 PSRC1 PSTPIP2 PTBP1 PTDSS1 PTEN PTGER3 PTGER4 PTGES3 PTGFRN PTGS2 PTHLH PTK2 PTPN11 PTPN14 PTPN2 PTPN22 PTPRC PTPRJ PTPRS PTPRT PUS10 PVRIG QPCT QPCTL QSOX2 RAB29 RAB34 RAB3IP RAB5B RABL3 RAC1 RAC2 RAD50 RAD51C RAD9A RALB RALGAPA1 RANBP9 RANGAP1 RAPGEF3 RAPGEFL1 RARA RASGRP1 RASIP1 RASSF1 RASSF2 RASSF4 RAVER2 RBBP8NL RBL2 RBM19 RBM6 RBMS2 RBMXL1 RBPJ RCBTB1 RCC1L RCCD1 RDH5 REL RELA RELN REPS1 RERE RET REV3L REXO2 RFC1 RFC3 RFLNB RFX3 RGS1 RGS14 RGS17 RGS19 RGS6 RHD RHOU RIC3 RILPL2 RIMS1 RIN3 RIT1 RMI2 RNASEH2C RNASET2 RNF122 RNF139 RNF145 RNF150 RNF213 RNF224 RNF4 RNF40 RNFT1 RNLS RNMT RORC ROS1 RP1L1 RPA1 RPA3 RPAP1 RPAP2 RPAP3 RPH3A RPL10A RPL27A RPLP2 RPN1 RPS17 RPS2 RPS23 RPS26 RPS28 RPS6KA2 RPS6KB1 RPSA RREB1 RRP15 RRP1B RSPH3 RSPO1 RSPO3 RSRC1 RTEL1 RTF1 RTF2 RUNX1 RUNX2 RUNX3 RUVBL1 RXFP2 RYBP RYK RYR1 S100A4 SAAL1 SACK1E SACK1F SAE1 SALL1 SAT2 SATB2 SAXO4 SAXO6 SAYSD1 SBNO1 SCAMP2 SCAPER SCARA3 SCARB2 SCFD1 SCG5 SCN2A SCRN2 SDCCAG8 SDF4 SDHA SDHB SDK1 SEC11A SEC16A SEC16B SEC22A SEC23A SEC24C SEC61A2 SELENOI SEMA3E SEMA4A SEMA5A SEMA6D SENP6 SENP7 SEPTIN10 SEPTIN2 SEPTIN4 SERINC3 SERPINB10 SERPINB2 SERPINB7 SERPINE2 SERTAD2 SESN3 SF3A1 SF3A3 SF3B1 SF3B2 SFMBT1 SFTPD SFXN3 SGCE SGF29 SGIP1 SGMS1 SGPL1 SGSM2 SH2D3A SH2D4B SH3BP5 SH3PXD2B SH3TC2 SH3YL1 SHB SHBG SHC1 SHC2 SHISA3 SHISA4 SHMT1 SHROOM3 SIGLEC1 SIK1 SIN3A SIN3B SIPA1 SIRPA SIRPB1 SIRT1 SIRT3 SIX3 SIX6 SKAP1 SKAP2 SKIL SLBP SLC11A1 SLC15A3 SLC16A10 SLC17A6 SLC1A4 SLC1A5 SLC22A1 SLC22A15 SLC22A17 SLC22A23 SLC22A3 SLC22A4 SLC22A5 SLC24A3 SLC25A13 SLC25A15 SLC25A26 SLC25A44 SLC26A3 SLC26A5 SLC26A6 SLC26A8 SLC26A9 SLC27A6 SLC2A4 SLC2A9 SLC30A7 SLC35A1 SLC35D1 SLC35F2 SLC35F3 SLC38A11 SLC39A8 SLC41A1 SLC45A3 SLC46A1 SLC4A7 SLC5A11 SLC60A2 SLC68A1 SLC6A20 SLC6A3 SLC6A4 SLC6A7 SLC71A2 SLC7A10 SLC7A7 SLC9A1 SLC9A3 SLK SMAD1 SMAD3 SMAD4 SMAD7 SMARCA4 SMARCB1 SMARCD2 SMARCE1 SMC2 SMC4 SMC6 SMG6 SMG9 SMIM38 SMIM8 SMN2 SMOX SMUG1 SMURF1 SNAPC5 SNCA SNCAIP SND1 SNORC SNRNP27 SNRNP35 SNRNP70 SNRPD2 SNRPE SNTG1 SNX10 SNX11 SNX16 SNX17 SNX19 SNX20 SNX27 SNX29 SNX31 SNX32 SOCS1 SOCS2 SORCS3 SORT1 SOS2 SOX7 SOX8 SP100 SP110 SP140 SP140L SPAG1 SPATA2L SPATA32 SPDL1 SPDYE5 SPEF2 SPG7 SPHKAP SPMIP7 SPMIP8 SPNS3 SPOP SPPL3 SPRED2 SPRR1B SPRY2 SPSB1 SPTBN1 SPTBN5 SREBF1 SRI SRP14 SRP54 SRR SSBP4 SSR1 SSR2 SSR3 ST3GAL5 ST6GAL1 ST7L ST8SIA1 STAG3 STARD10 STAT3 STAT4 STAT6 STAU2 STC2 STEAP1B STK3 STK33 STK38 STK39 STMN3 STN1 STX1B STX4 STXBP4 STYX SUGP1 SULF2 SULT1A1 SULT1A2 SUN1 SUOX SUPT3H SURF1 SYCP2L SYMPK SYN2 SYNGR1 SYNJ2 SYNJ2BP SYNM SYPL2 SYTL2 SYTL3 TAB1 TAB2 TACC3 TAF6 TAGAP TAGLN TAPBPL TARS2 TASOR TAX1BP1 TBC1D7 TBC1D8 TBC1D9B TBCD TBCK TBKBP1 TBL1XR1 TBL3 TBX1 TBX2 TBX6 TCERG1 TCERG1L TCF21 TCF7L2 TCP11 TCTN2 TDRKH TDRP TEAD2 TEC TEF TELO2 TENM4 TENT5C TESK2 TET2 TFPI TFPT TGFA TGFB1 TGFBR1 TGFBR2 TGM3 THADA THBS3 THEM4 THEM6 THEMIS THOC7 THSD4 THSD7A TICAM1 TIE1 TIMELESS TIMM13 TIMP2 TIRAP TKFC TLCD5 TLE1 TLE4 TLR1 TLR6 TM9SF2 TM9SF3 TMC2 TMED10 TMEM106B TMEM116 TMEM129 TMEM131L TMEM161B TMEM163 TMEM17 TMEM176A TMEM176B TMEM184B TMEM191C TMEM204 TMEM222 TMEM231 TMEM33 TMEM39A TMEM51 TMEM52 TMEM87B TMEM91 TMOD3 TMPRSS3 TMTC2 TNC TNFAIP8 TNFRSF10A TNFRSF10B TNFRSF11A TNFRSF11B TNFRSF13C TNFRSF14 TNFRSF18 TNFRSF1A TNFRSF4 TNFSF11 TNFSF12 TNFSF13 TNFSF14 TNFSF15 TNFSF18 TNFSF4 TNFSF8 TNIP1 TNKS TNNT3 TNPO1 TNPO3 TNS2 TNS3 TOM1 TOMM20 TOMM70 TOP3A TOR1A TOR1B TP53 TP53INP1 TPCN2 TPD52L2 TPK1 TPM1 TPM2 TPMT TPO TPPP TRA2A TRAF1 TRAF3 TRAF3IP2 TRANK1 TRAP1 TREH TRIM13 TRIM25 TRIM4 TRIM5 TRIM66 TRIM8 TRIOBP TRIQK TRMT61A TRMT61B TRMT9B TRPC4AP TRPT1 TSC22D2 TSEN15 TSEN2 TSHZ3 TSLP TSPAN10 TSPAN14 TSPAN15 TSPAN31 TSPAN32 TSPO TSPYL4 TTC23 TTC28 TTC34 TTC39B TTLL12 TTLL2 TTLL6 TTYH2 TUB TUBA1A TUBA1B TUBB3 TUBB4A TUBD1 TUBG2 TUFM TWIST1 TXN TXNRD2 TYK2 TYMP TYRO3 TYROBP TYRP1 TYW3 TYW5 UBA52 UBAC2 UBAP2L UBASH3A UBE2E2 UBE2G1 UBE2L3 UBE2Q1 UBE2Z UBE3C UBLCP1 UBQLN4 UCHL5 UFL1 UGGT2 UGT1A6 UGT2B7 ULK3 UMPS UNC119B UNC13D UNC45A UNC5C UNG UPF3A UQCC1 UQCR10 USF1 USP34 USP36 USP37 USP39 USP4 UTP23 UTP4 UTS2 UVRAG VANGL2 VAV1 VAV3 VCL VEGFB VKORC1 VMP1 VPS11 VPS13B VPS13C VPS33A VPS37B VPS53 VTI1B VWA8 VWC2 VWDE VWF WARS1 WASF1 WASHC2C WDR36 WDR6 WDR88 WFS1 WIPF1 WIPF3 WLS WNT2B WNT3 WNT4 WNT7B WSB2 WWP1 WWP2 WWTR1 XBP1 XKR6 XKR9 XPNPEP3 XPO1 XRCC3 YEATS4 YIF1B YKT6 YME1L1 YWHAE YY1AP1 ZAP70 ZBTB38 ZC2HC1A ZC3HC1 ZCCHC2 ZDHHC1 ZDHHC11 ZDHHC5 ZDHHC8 ZFAND2A ZFHX4 ZFP36L1 ZFP36L2 ZFP90 ZFYVE19 ZGPAT ZGRF1 ZKSCAN2 ZMAT2 ZMAT3 ZMAT4 ZMIZ1 ZMYM1 ZNF10 ZNF107 ZNF155 ZNF197 ZNF208 ZNF217 ZNF276 ZNF282 ZNF283 ZNF300 ZNF426 ZNF462 ZNF492 ZNF512B ZNF589 ZNF592 ZNF605 ZNF641 ZNF652 ZNF665 ZNF71 ZNF726 ZNF774 ZNF800 ZNF804A ZNF823 ZNF827 ZNF831 ZNF84 ZNF85 ZNF891 ZP3 ZRANB1 ZSWIM4 ZSWIM6 ZYX ZZEF1
Column: mmc5.xlsx-Sheet1-eqtl_gene_marker_symbol

Genes (2294): A4GNT AACS AAGAB AAK1 ABCA1 ABCA7 ABCB8 ABCB9 ABCC2 ABCC8 ABCG5 ABCG8 ABHD18 ABHD8 ABI3 ABO ABRAXAS1 ACADM ACADS ACADVL ACAN ACAP1 ACBD4 ACE ACHE ACP2 ACP5 ACSM1 ACSM3 ACTC1 ACTN3 ACTR1A ACTR5 ACTRT3 ACVR2A ACVRL1 ACYP1 ADAM15 ADAM17 ADAM19 ADAM21 ADAM22 ADAMTS4 ADAMTS7 ADAMTS8 ADAMTS9 ADAMTSL3 ADCY3 ADCY7 ADCY9 ADGRV1 ADIPOR2 ADK ADM ADO ADORA2B ADRB1 AFF3 AGAP4 AGMO AGT AHI1 AHR AIRE AKAP13 AKIP1 AKR1A1 AKR1B1 AKR1B15 AKT1 ALB ALDH1A2 ALDH2 ALDH5A1 ALDH9A1 ALG10B ALG11 AMACR AMDHD1 AMER2 AMFR AMPD3 AMZ1 ANAPC1 ANAPC4 ANK1 ANK3 ANKDD1B ANKH ANKK1 ANKLE2 ANKRD13B ANO7 ANP32B ANPEP ANXA11 ANXA3 AOPEP AP3B1 AP3D1 AP3M1 AP3S2 AP4E1 AP5B1 APC APEH APOBEC3B APOBEC3F APOC1 APOE APOLD1 APP AQP5 ARAP1 ARFRP1 ARHGAP1 ARHGAP18 ARHGAP20 ARHGAP27 ARHGAP42 ARHGAP45 ARHGEF10 ARHGEF11 ARHGEF18 ARHGEF28 ARHGEF37 ARHGEF5 ARID5B ARL17A ARL3 ARL6IP4 ARMC8 ARMH3 ARMS2 ARNT ARNT2 ARPC2 ARPIN ARPP21 ARRDC1 ARSB ARTN AS3MT ASAH1 ASCC2 ASPH ASTN2 ATAD3A ATAD5 ATF4 ATF7IP ATG10 ATG5 ATG7 ATIC ATM ATMIN ATP10D ATP13A1 ATP1B2 ATP23 ATP2A2 ATP2A3 ATP5F1C ATP5MC1 ATP6V0A4 ATP6V0D1 ATP8B3 ATP8B4 ATP9B ATXN10 AXIN1 AXL B3GAT1 B3GLCT B3GNT2 B4GALNT3 BACH2 BAD BAG5 BAIAP2L1 BAIAP2L2 BANF1 BARD1 BAZ2A BBC3 BCAR1 BCKDK BCL10 BCL2L11 BCL3 BDH2 BECN1 BEND4 BHLHE41 BIN1 BLK BLMH BLOC1S2 BLTP1 BLTP3A BLVRA BMAL1 BMP4 BMP6 BMPR1B BNC2 BOK BORCS5 BORCS7 BPGM BRD7 BRMS1 BTBD2 BTD BZW1 C10orf67 C11orf71 C14orf39 C1GALT1 C1orf115 C3orf49 C5orf63 C6 C6orf58 C9orf72 C9orf78 CA8 CA9 CAB39 CABLES2 CACNA1C CACNA1S CAD CALCRL CALM1 CALM3 CALU CAMK1D CAMK2A CAMK2G CAMKK2 CAMLG CAMSAP2 CAMTA1 CAND1 CAPN10 CARD11 CARD9 CARS2 CASP10 CASP3 CASP8 CATSPERG CAV1 CAV2 CBLN1 CBLN3 CBS CBX1 CBX8 CCDC116 CCDC146 CCDC158 CCDC163 CCDC170 CCDC24 CCDC66 CCDC82 CCDC88B CCDC88C CCL20 CCL26 CCM2 CCN3 CCNA1 CCNA2 CCND2 CCNE2 CCNYL1 CCR2 CCR3 CCR5 CCR6 CCR7 CD226 CD24 CD244 CD247 CD2AP CD320 CD37 CD38 CD40 CD46 CD53 CD55 CD58 CD6 CD63 CD68 CD86 CDC123 CDC16 CDC25A CDC37 CDC42SE2 CDC50A CDCA7 CDCA7L CDH1 CDH13 CDH3 CDH9 CDK10 CDK11B CDK2AP1 CDK5RAP3 CDK6 CDKAL1 CDKN2A CDKN2B CDO1 CEACAM19 CEACAM21 CEBPZ CEBPZOS CENPM CENPO CENPW CEP120 CEP170 CEP19 CEP192 CEP43 CEP57 CEP68 CEP85L CEPT1 CERS6 CES2 CETP CFAP119 CFAP299 CFAP44 CFAP58 CFD CFI CFL1 CFL2 CFLAR CHAF1B CHEK2 CHI3L1 CHL1 CHMP1A CHMP2B CHMP3 CHMP4B CHMP4C CHP1 CHRAC1 CHRNA3 CHRNA5 CHRNB1 CHRNB2 CHRNB4 CHST9 CHSY3 CIITA CISD2 CITED4 CKB CLDN10 CLDN11 CLDN18 CLDN23 CLDN7 CLEC14A CLEC16A CLEC18A CLK4 CLN3 CLNK CLOCK CLPTM1L CLRN3 CMIP CMSS1 CNOT7 CNTF CNTLN CNTN1 CNTN4 CNTN5 COA8 COG5 COG6 COL27A1 COL8A2 COLEC11 COLGALT2 COMMD7 COMMD9 COMT COPE COPG2 COPZ2 COQ8A CORO6 COX16 COX17 CPD CPEB4 CPNE1 CPNE4 CPNE5 CPT1B CR1 CRADD CREB5 CREM CRHR1 CRIM1 CRISPLD1 CRK CRMP1 CRNN CROCC CRP CRTAP CRYAB CRYGN CSDC2 CSE1L CSF2RB CSK CSNK1E CSNK2A2 CSPG5 CSRP1 CTBP1 CTBP2 CTLA4 CTNNB1 CTPS1 CTSB CTSC CTSH CTSK CTSW CTSZ CUL2 CUL4A CWF19L1 CWF19L2 CX3CR1 CXCL5 CXCL9 CXCR2 CYB5R3 CYBRD1 CYFIP2 CYLD CYP19A1 CYP1A1 CYP1B1 CYP24A1 CYP27B1 CYP2C8 CYP2D6 CYP3A5 CYTH1 D2HGDH DAG1 DAP DAP3 DAPL1 DBNDD1 DCAF16 DCAF4 DCAKD DCBLD2 DCC DCLK2 DCLRE1B DCST2 DDA1 DDX11 DDX18 DDX55 DDX6 DDX60L DEF6 DEFB1 DEMA1 DENND1B DENND2D DET1 DEXI DGKD DGKE DHCR7 DHODH DHX58 DIABLO DIAPH3 DIP2B DIPK1A DIS3L DISP3 DKKL1 DLD DLG4 DLGAP1 DLX1 DMPK DMRTA1 DMWD DNAH10 DNAJB12 DNAJC11 DNAJC24 DNER DNM3 DNMT3B DOHH DOK6 DPEP1 DPH1 DPP4 DPP6 DPP9 DPYD DRAM2 DRC3 DRC4 DRD2 DRD4 DSP DTNBP1 DUSP16 DUSP4 DUSP8 DYDC2 DYNC2LI1 DYNLRB2 DYNLT1 DYNLT5 E2F1 EBF1 ECHDC1 ECM1 EDN2 EDNRB EEF1A2 EEF1AKMT2 EEF1AKMT3 EEF1D EEFSEC EFCAB13 EFEMP1 EFEMP2 EFHD1 EFNA1 EFNB3 EIF2A EIF2AK4 EIF2B2 EIF3B EIF3C EIF4E2 EIF6 ELAC1 ELAVL2 ELL ELMO1 ELP3 EMCN EML4 EML6 EMP2 ENDOG ENO1 ENTREP3 EOMES EP300 EPB41L4A EPB41L5 EPHA3 EPHB4 EPHX2 EPM2A EPO EPS15L1 ERAP1 ERAP2 ERBB2 ERBB3 ERBB4 ERCC1 ERCC2 ERCC6 ERGIC2 ERI1 ERICH1 ERMP1 ESR2 ETFA ETS2 ETV5 ETV7 EVI2A EVI5 EVI5L EXOC2 EXOSC6 EXTL2 EYA3 EYA4 F10 F11 F11R F2RL1 FAAH FADS1 FADS2 FADS3 FAIM FAIM2 FAM114A1 FAM135B FAM13A FAM13B FAM167A FAM177A1 FAM177B FAM47E FAM53A FAM53B FAM86B1 FAM86B2 FANCA FANCC FANCL FARSA FAS FASLG FBN2 FBXO21 FBXO31 FBXO32 FBXW7 FCER1G FCGR2A FCGR2B FCGR3B FCHO2 FCRL3 FDFT1 FDPS FDXACB1 FEM1A FEN1 FERMT1 FERMT2 FERMT3 FES FGD5 FGF2 FGF5 FGFR2 FGFR3 FGFR4 FGG FIBP FIGNL1 FILIP1L FKBP10 FLACC1 FLNB FLNC FLT4 FLVCR1 FLVCR2 FN1 FNBP1 FOS FOSL1 FOXD1 FOXE1 FOXF2 FOXN4 FOXO1 FOXP4 FPR1 FREM1 FRK FRMD4A FRS2 FSHR FSTL4 FSTL5 FTCDNL1 FTO FTSJ3 FUBP1 FURIN FUT1 FUT2 FUT6 GAB1 GABRA6 GAL3ST2 GALC GALK1 GALNT1 GALNT10 GALNT12 GALNT8 GALT GAPVD1 GART GAS1 GAS7 GATA3 GATAD1 GATAD2A GATC GBA1 GBP3 GCK GCKR GCLC GCN1 GCNT3 GDF11 GDF5 GEMIN4 GET4 GFER GFI1 GFM1 GFPT1 GFRA1 GFRA2 GGCX GID8 GIGYF2 GIPR GIT1 GJD2 GLB1 GLDC GLDN GLI3 GLIS3 GLRX GLS GLT8D1 GLTP GLYR1 GMEB2 GMPPB GNA12 GNAS GNB4 GNG2 GNGT2 GNL2 GNL3 GOLGA6L9 GOLGB1 GOSR1 GPBAR1 GPM6A GPN3 GPNMB GPR108 GPR158 GPR179 GPR18 GPR183 GPR35 GPR65 GPR68 GPR84 GPSM1 GPX4 GRB10 GREM1 GRIA2 GRM2 GRM8 GSAP GSDMA GSDMB GSDMC GSN GSTM1 GSTM3 GTF2I GTF3C4 GUCY1A1 GVQW3 GYPA H1-0 H3-3B H4C14 H4C15 H6PD HACD3 HACE1 HACL2 HADH HAPLN3 HAS1 HAS2 HAUS6 HAUS8 HBS1L HCLS1 HDAC7 HECTD4 HERC1 HERC2 HERPUD1 HES5 HEXIM1 HHEX HHIP HIBADH HINT1 HLF HLTF HMG20A HNF1A HNF4G HNRNPF HORMAD1 HOXA1 HOXA5 HOXA9 HOXB2 HOXB4 HOXB7 HOXB9 HOXC4 HOXC8 HOXD3 HP HPR HPSE2 HRAS HS3ST1 HS6ST3 HSD17B1 HSD17B12 HSD17B4 HSD3B7 HSPA12A HSPA2 HSPA4 HSPD1 HSPG2 HTRA1 IBTK ICAM3 ICAM5 ICMT ICOSLG IDH2 IDH3A IDUA IFI27 IFITM3 IFNAR1 IFNAR2 IFNGR2 IFT38 IFT54 IFT88 IGF2BP2 IGF2R IGFBP3 IGHMBP2 IGSF9B IKZF1 IKZF3 IL12A IL12RB1 IL13 IL18R1 IL18RAP IL19 IL1A IL1B IL1R1 IL1R2 IL20RB IL23R IL27 IL2RA IL2RB IL33R IL4 IL4R IL6 IL6R IL6ST IL7 IL7R ILRUN IMMT IMPA1 IMPG1 INAVA INCENP INHBA INHBB INIP INKA1 INO80E INPP4B INPP5D INSL6 INTS11 IQCB1 IQCK IQGAP1 IREB2 IRF1 IRF4 IRF5 IRF6 IRF8 IRGM IRS1 IRX3 IRX4 IRX6 ISL2 ISOC1 ITGA1 ITGA4 ITGAV ITGAX ITGB3 ITGB5 ITIH1 ITIH4 ITLN1 ITPA ITPR2 IZUMO1 JAG1 JAK2 JAKMIP2 JARID2 JAZF1 JCAD JPH2 JUN JUND KALRN KANK2 KANSL1 KAT2B KAT5 KAT8 KATNIP KCND2 KCNH2 KCNH6 KCNJ11 KCNJ2 KCNK1 KCNK17 KCNK3 KCNK5 KCNN4 KCNT2 KCTD1 KCTD10 KCTD15 KDM3B KDM4B KDM6B KDM7A KDSR KEAP1 KIF1B KIF20A KIFAP3 KIR3DL1 KIZ KLF11 KLF14 KLF5 KLF7 KLHDC10 KLHDC7A KLHL14 KLHL3 KLHL42 KLHL7 KLK1 KLKB1 KMT5A KNOP1 KNSTRN KPNA2 KRAS KRI1 KRT24 KRT3 KRT5 KRT6A KRT86 KRTAP5-10 KRTAP5-7 KRTAP5-9 KSR1 KYNU L3MBTL2 L3MBTL3 LACC1 LAMA5 LAMB1 LATS1 LAYN LBH LCE3C LCLAT1 LDAH LDB2 LEKR1 LEPR LGALS2 LGALS9 LGALSL LGR6 LIF LIFR LIG3 LIMA1 LIME1 LIMK2 LINGO4 LIPA LITAF LMAN2 LMO7 LMOD1 LNPEP LNX1 LOC124902436 LOC400499 LPIN1 LPL LPP LRBA LRCH1 LRFN5 LRIG1 LRP1 LRP1B LRP8 LRRC25 LRRC27 LRRC34 LRRC37A LRRC37A2 LRRC43 LRRC8E LRRFIP2 LRRIQ4 LRRK2 LRRN1 LSM14A LSM8 LSP1 LTBP1 LTBP3 LTBR LTF LURAP1 LYPD5 LYRM7 LYZ MACF1 MAD1L1 MADD MAFB MAGI3 MAIP1 MAN1A2 MAN2A2 MANBA MANEA MAP1LC3A MAP2K5 MAP3K11 MAP3K14 MAP3K2 MAP3K20 MAP3K4 MAP3K8 MAP7D1 MAPK1 MAPK12 MAPK3 MAPK8IP1 MAPRE1 MAPRE3 MAPT MARCHF2 MARCHF9 MARCO MARK3 MARS2 MASP1 MAST2 MAST3 MASTL MAT1A MAT2A MAU2 MBOAT1 MBP MC1R MC4R MCAT MCHR1 MCM6 MDH1 MDK MDM4 ME2 MED1 MED17 MED19 MED24 MED4 MED8 MEF2C MEGF9 MEPCE MERTK METRNL METTL15 METTL21A METTL6 MEX3C MFHAS1 MFN2 MIA3 MIB1 MIER3 MIIP MKRN2 MLEC MLLT10 MLST8 MMAB MMADHC MMEL1 MMP1 MMP12 MMP15 MMP16 MMP3 MMP7 MMP9 MNAT1 MNT MOB2 MOB3B MPDU1 MPHOSPH6 MPHOSPH9 MPL MPO MPV17L2 MRAP MRAS MRC2 MRE11 MRI1 MRM3 MROH2A MRPL10 MRPL14 MRPL19 MRPL20 MRPL23 MRPL34 MRPL4 MRPL44 MRPL52 MRPS18C MRPS21 MRPS27 MRPS30 MRPS34 MRPS6 MRTFA MS4A3 MS4A4E MS4A6E MSL1 MSRA MST1 MST1R MSTO1 MTCL1 MTG2 MTHFR MTMR3 MTPAP MTRFR MTSS1 MTX1 MUC1 MUC16 MUC4 MUL1 MXD3 MXI1 MYC MYCBP2 MYD88 MYEOV MYLIP MYO15A MYO1C MYO5B MYO6 MYO9B MYOZ1 MYT1 N4BP2L2 N4BP3 NAA60 NACA NADSYN1 NAE1 NAGLU NAP1L4 NARS1 NASP NBEAL1 NBEAL2 NBN NBPF26 NCF1 NCKAP5L NCKIPSD NCOA2 NCOR1 NCR3LG1 NDFIP1 NDUFA12 NDUFA13 NDUFAF1 NDUFAF6 NDUFS3 NECAB3 NEFH NEGR1 NEIL2 NEK10 NEK4 NEK6 NELFB NEURL1 NEURL2 NF1 NFATC1 NFATC2 NFATC3 NFE2L1 NFE2L3 NFIL3 NFKB1 NFYA NGLY1 NHLH2 NIPAL4 NIPSNAP1 NIPSNAP3A NIT1 NKX2-3 NKX2-5 NKX2-8 NKX3-1 NLRP3 NMB NME8 NME9 NMT1 NMUR2 NOC3L NOD2 NOG NOS2 NOS3 NOTCH2 NPAP1 NPAT NPC1 NPEPPS NPIPB6 NPLOC4 NPNT NPPA NPR3 NPTX2 NQO1 NR1H3 NRBF2 NRBP1 NRGN NRIP1 NRROS NSD3 NSF NSG2 NSL1 NSUN2 NT5C2 NT5C3A NT5DC2 NT5E NTN4 NTN5 NTSR1 NUCKS1 NUDT13 NUDT17 NUDT5 NUP42 NUSAP1 NXPE1 OAS1 OAS2 OAS3 OBSCN OLA1 OLFM4 OPRL1 ORMDL3 OS9 OSBPL2 OSER1 OSM OSMR OTUD3 OVOL1 OXCT1 P3H1 P4HA2 PABPC4 PADI4 PADI6 PAFAH1B1 PAK1 PAK4 PALM PALS2 PAM PANX1 PAPPA2 PAQR5 PARK7 PARP14 PARP4 PARP8 PASK PAX9 PBRM1 PCCA PCCB PCGF3 PCM1 PCMT1 PCNX1 PCP4L1 PDCD1 PDCD10 PDCD1LG2 PDCD4 PDE11A PDE1A PDE1C PDE4A PDE5A PDE8B PDGFA PDGFB PDHB PDIA2 PDK1 PDLIM4 PDLIM5 PDLIM7 PDXK PEAK1 PEG10 PENK PEPD PEX1 PEX13 PEX14 PEX5 PF4V1 PFKM PGAP3 PGAP6 PGD PGF PGLYRP4 PGPEP1 PHACTR1 PHACTR3 PHF10 PHGDH PHKG2 PHLDB1 PHLDB2 PICK1 PIDD1 PIEZO1 PIGN PIGO PIGX PIK3R3 PILRB PIM3 PINX1 PIP4K2B PIP5K1B PITX1 PITX3 PKIA PKLR PLA2G5 PLA2G6 PLA2R1 PLAU PLCB1 PLCD3 PLCH2 PLCL1 PLCL2 PLEC PLEK PLEKHA5 PLEKHG1 PLEKHG5 PLEKHH2 PLGRKT PLIN3 PLPP3 PLTP PLXDC2 PM20D1 PNKD PNKP PNO1 PNPLA3 PNPO PNPT1 POC1A POC1B-GALNT4 POC5 POFUT4 POLD3 POLDIP2 POLE POLI POLK POLR1E POLR2E POLR2F POLR2J POLR2L POLR3H POM121C POMC POPDC1 POU2AF1 POU2AF3 POU2F1 POU2F2 PPA2 PPARD PPARG PPFIA1 PPFIA4 PPFIBP2 PPHLN1 PPIAL4A PPID PPIF PPIH PPL PPM1G PPM1M PPP1CB PPP1R14A PPP1R14B PPP1R1B PPP1R1C PPP1R3B PPP2CB PPP2R3C PPP3R1 PPP5C PPP6R3 PRAG1 PRC1 PRDM1 PRDX1 PRDX2 PRDX5 PREX1 PRG4 PRKAG1 PRKAG2 PRKAR1A PRKCB PRKCD PRKCQ PRKD1 PRKD3 PRKRA PRMT2IP PROC PROCR PRORP PROZ PRPF19 PRPF6 PRPH2 PRR23C PRR5L PRRX1 PRSS3 PRSS36 PRSS51 PRXL2A PSAP PSEN1 PSEN2 PSMA4 PSMA6 PSMB7 PSMD13 PSMD3 PSMD5 PSMD6 PSME4 PSRC1 PSTPIP2 PTBP1 PTDSS1 PTEN PTGER3 PTGER4 PTGES3 PTGFRN PTGS2 PTHLH PTK2 PTPN11 PTPN14 PTPN2 PTPN22 PTPRC PTPRJ PTPRS PTPRT PUS10 PVRIG QPCT QPCTL QSOX2 RAB29 RAB34 RAB3IP RAB5B RABL3 RAC1 RAC2 RAD50 RAD51C RAD9A RALB RALGAPA1 RANBP9 RANGAP1 RAPGEF3 RAPGEFL1 RARA RASGRP1 RASIP1 RASSF1 RASSF2 RASSF4 RAVER2 RBBP8NL RBL2 RBM19 RBM6 RBMS2 RBMXL1 RBPJ RCBTB1 RCC1L RCCD1 RDH5 REL RELA RELN REPS1 RERE RET REV3L REXO2 RFC1 RFC3 RFLNB RFX3 RGS1 RGS14 RGS17 RGS19 RGS6 RHD RHOU RIC3 RILPL2 RIMS1 RIN3 RIT1 RMI2 RNASEH2C RNASET2 RNF122 RNF139 RNF145 RNF150 RNF213 RNF224 RNF4 RNF40 RNFT1 RNLS RNMT RORC ROS1 RP1L1 RPA1 RPA3 RPAP1 RPAP2 RPAP3 RPH3A RPL10A RPL27A RPLP2 RPN1 RPS17 RPS2 RPS23 RPS26 RPS28 RPS6KA2 RPS6KB1 RPSA RREB1 RRP15 RRP1B RSPH3 RSPO1 RSPO3 RSRC1 RTEL1 RTF1 RTF2 RUNX1 RUNX2 RUNX3 RUVBL1 RXFP2 RYBP RYK RYR1 S100A4 SAAL1 SACK1E SACK1F SAE1 SALL1 SAT2 SATB2 SAXO4 SAXO6 SAYSD1 SBNO1 SCAMP2 SCAPER SCARA3 SCARB2 SCFD1 SCG5 SCN2A SCRN2 SDCCAG8 SDF4 SDHA SDHB SDK1 SEC11A SEC16A SEC16B SEC22A SEC23A SEC24C SEC61A2 SELENOI SEMA3E SEMA4A SEMA5A SEMA6D SENP6 SENP7 SEPTIN10 SEPTIN2 SEPTIN4 SERINC3 SERPINB10 SERPINB2 SERPINB7 SERPINE2 SERTAD2 SESN3 SF3A1 SF3A3 SF3B1 SF3B2 SFMBT1 SFTPD SFXN3 SGCE SGF29 SGIP1 SGMS1 SGPL1 SGSM2 SH2D3A SH2D4B SH3BP5 SH3PXD2B SH3TC2 SH3YL1 SHB SHBG SHC1 SHC2 SHISA3 SHISA4 SHMT1 SHROOM3 SIGLEC1 SIK1 SIN3A SIN3B SIPA1 SIRPA SIRPB1 SIRT1 SIRT3 SIX3 SIX6 SKAP1 SKAP2 SKIL SLBP SLC11A1 SLC15A3 SLC16A10 SLC17A6 SLC1A4 SLC1A5 SLC22A1 SLC22A15 SLC22A17 SLC22A23 SLC22A3 SLC22A4 SLC22A5 SLC24A3 SLC25A13 SLC25A15 SLC25A26 SLC25A44 SLC26A3 SLC26A5 SLC26A6 SLC26A8 SLC26A9 SLC27A6 SLC2A4 SLC2A9 SLC30A7 SLC35A1 SLC35D1 SLC35F2 SLC35F3 SLC38A11 SLC39A8 SLC41A1 SLC45A3 SLC46A1 SLC4A7 SLC5A11 SLC60A2 SLC68A1 SLC6A20 SLC6A3 SLC6A4 SLC6A7 SLC71A2 SLC7A10 SLC7A7 SLC9A1 SLC9A3 SLK SMAD1 SMAD3 SMAD4 SMAD7 SMARCA4 SMARCB1 SMARCD2 SMARCE1 SMC2 SMC4 SMC6 SMG6 SMG9 SMIM38 SMIM8 SMN2 SMOX SMUG1 SMURF1 SNAPC5 SNCA SNCAIP SND1 SNORC SNRNP27 SNRNP35 SNRNP70 SNRPD2 SNRPE SNTG1 SNX10 SNX11 SNX16 SNX17 SNX19 SNX20 SNX27 SNX29 SNX31 SNX32 SOCS1 SOCS2 SORCS3 SORT1 SOS2 SOX7 SOX8 SP100 SP110 SP140 SP140L SPAG1 SPATA2L SPATA32 SPDL1 SPDYE5 SPEF2 SPG7 SPHKAP SPMIP7 SPMIP8 SPNS3 SPOP SPPL3 SPRED2 SPRR1B SPRY2 SPSB1 SPTBN1 SPTBN5 SREBF1 SRI SRP14 SRP54 SRR SSBP4 SSR1 SSR2 SSR3 ST3GAL5 ST6GAL1 ST7L ST8SIA1 STAG3 STARD10 STAT3 STAT4 STAT6 STAU2 STC2 STEAP1B STK3 STK33 STK38 STK39 STMN3 STN1 STX1B STX4 STXBP4 STYX SUGP1 SULF2 SULT1A1 SULT1A2 SUN1 SUOX SUPT3H SURF1 SYCP2L SYMPK SYN2 SYNGR1 SYNJ2 SYNJ2BP SYNM SYPL2 SYTL2 SYTL3 TAB1 TAB2 TACC3 TAF6 TAGAP TAGLN TAPBPL TARS2 TASOR TAX1BP1 TBC1D8 TBC1D9B TBCD TBCK TBKBP1 TBL1XR1 TBL3 TBX1 TBX2 TBX6 TCERG1 TCERG1L TCF21 TCF7L2 TCP11 TCTN2 TDRKH TDRP TEAD2 TEC TEF TELO2 TENM4 TENT5C TESK2 TET2 TFPI TFPT TGFA TGFB1 TGFBR1 TGFBR2 TGM3 THADA THBS3 THEM4 THEM6 THEMIS THOC7 THSD4 THSD7A TICAM1 TIE1 TIMELESS TIMM13 TIMP2 TIRAP TKFC TLCD5 TLE1 TLE4 TLR1 TLR6 TM9SF2 TM9SF3 TMC2 TMED10 TMEM106B TMEM116 TMEM129 TMEM131L TMEM161B TMEM163 TMEM17 TMEM176A TMEM176B TMEM184B TMEM191C TMEM204 TMEM222 TMEM231 TMEM33 TMEM39A TMEM51 TMEM52 TMEM87B TMEM91 TMOD3 TMPRSS3 TMTC2 TNC TNFAIP8 TNFRSF10A TNFRSF10B TNFRSF11A TNFRSF11B TNFRSF13C TNFRSF14 TNFRSF18 TNFRSF1A TNFRSF4 TNFSF11 TNFSF12 TNFSF13 TNFSF14 TNFSF15 TNFSF18 TNFSF4 TNFSF8 TNIP1 TNKS TNNT3 TNPO1 TNPO3 TNS2 TNS3 TOM1 TOMM20 TOMM70 TOP3A TOR1A TOR1B TP53 TP53INP1 TPCN2 TPD52L2 TPK1 TPM1 TPM2 TPMT TPO TPPP TRA2A TRAF1 TRAF3 TRAF3IP2 TRANK1 TRAP1 TREH TRIM13 TRIM25 TRIM4 TRIM5 TRIM66 TRIM8 TRIOBP TRIQK TRMT61A TRMT61B TRMT9B TRPC4AP TRPT1 TSC22D2 TSEN15 TSEN2 TSHZ3 TSLP TSPAN10 TSPAN14 TSPAN15 TSPAN31 TSPAN32 TSPO TSPYL4 TTC23 TTC28 TTC34 TTC39B TTLL12 TTLL2 TTLL6 TTYH2 TUB TUBA1A TUBA1B TUBB3 TUBB4A TUBD1 TUBG2 TUFM TWIST1 TXN TXNRD2 TYK2 TYMP TYRO3 TYROBP TYRP1 TYW3 TYW5 UBA52 UBAC2 UBAP2L UBASH3A UBE2E2 UBE2G1 UBE2L3 UBE2Q1 UBE2Z UBE3C UBLCP1 UBQLN4 UCHL5 UFL1 UGGT2 UGT1A6 UGT2B7 ULK3 UMPS UNC119B UNC13D UNC45A UNC5C UNG UPF3A UQCC1 UQCR10 USF1 USP34 USP36 USP37 USP39 USP4 UTP23 UTP4 UTS2 UVRAG VANGL2 VAV1 VAV3 VCL VEGFB VKORC1 VMP1 VPS11 VPS13B VPS13C VPS33A VPS37B VPS53 VTI1B VWA8 VWC2 VWDE VWF WARS1 WASF1 WASHC2C WDR36 WDR6 WDR88 WFS1 WIPF1 WIPF3 WLS WNT2B WNT3 WNT4 WNT7B WSB2 WWP1 WWP2 WWTR1 XBP1 XKR6 XKR9 XPNPEP3 XPO1 XRCC3 YEATS4 YIF1B YKT6 YME1L1 YWHAE YY1AP1 ZAP70 ZBTB38 ZC2HC1A ZC3HC1 ZCCHC2 ZDHHC1 ZDHHC11 ZDHHC5 ZDHHC8 ZFAND2A ZFHX4 ZFP36L1 ZFP36L2 ZFP90 ZFYVE19 ZGPAT ZGRF1 ZKSCAN2 ZMAT2 ZMAT3 ZMAT4 ZMIZ1 ZMYM1 ZNF10 ZNF107 ZNF155 ZNF197 ZNF208 ZNF217 ZNF276 ZNF282 ZNF283 ZNF300 ZNF426 ZNF462 ZNF492 ZNF512B ZNF589 ZNF592 ZNF605 ZNF641 ZNF652 ZNF665 ZNF71 ZNF726 ZNF774 ZNF800 ZNF804A ZNF823 ZNF827 ZNF831 ZNF84 ZNF85 ZNF891 ZP3 ZRANB1 ZSWIM4 ZSWIM6 ZYX ZZEF1
Column: mmc5.xlsx-Sheet1-eqtl_gene_marker_id

Paper: PMC11635986
